Paper: PMC5483602
Gene lists read by software from the paper's tables and supplementary files (Rummagene). Names were converted to human gene symbols, whatever the organism studied; row order is not kept.

Column: v1.xml-Table_2-Dominant
Genes (7): CFH, INF2, TRPC6, LMX1B, ACTN4, WT1, CD2AP

Column: v1.xml-Table_2-Recessive
Genes (14): CUBN, NPHS1, PLCE1, COQ6, NEIL1, ITGA3, NPHS2, COQ2, SMARCAL1, PTPRO, PDSS2, MYO1E, SCARB2, LAMB2
